Source: Rummagene, which extracts columns of genes from supplementary tables. Genes are given as human symbols even where the study used another organism, and not in the table's order.

Genes (6): AR, CREB1, ESR1, JUN, MYC, SP1
Column: 12964_2026_3380_MOESM2_ESM.xlsx-Sheet1-target_TF

Paper: PMC13798853
